Paper: PMC8706559
Gene lists read by software from the paper's tables and supplementary files (Rummagene). Names were converted to human gene symbols, whatever the organism studied; row order is not kept.

Column: jcm-10-05801.nxml--Biomarker
Caption: biomarker levels of the studied patients before and after PRP treatment are shown in **Table 3**  Summary of biomarker levels in the serumBMP-2COMPEGFEotaxinFGF-2GROIL-10IL-1RAIL-8IP-10Collagen 2MCP-1MMP-13MMP-3PDGF-AB/BBRANTESTGF-β1TIMP1TIMP2
Genes (11): CCL5 CCL2 TIMP2 MMP13 IL10 CXCL10 MMP3 FGF2 TIMP1 COMP EGF
